Paper: PMC8050238
Source: Rummagene, which extracts columns of genes from supplementary tables. Genes are given as human symbols even where the study used another organism, and not in the table's order.

Column: 41598_2021_87632_MOESM1_ESM.docx-0-Gene_symbol
Caption: chromosomal region of 7q11.23 encompassing ~ 1.4 Mb (chromosome 7: 72.4–73.4 Mb) (Supplementary Table **S1**)  Supplementary Information
Genes (23): METTL27, CLDN4, ABHD11, RFC2, LIMK1, CLIP2, VPS37D, LAT2, EIF4H, BUD23, BAZ1B, GTF2IRD1, STX1A, TMEM270, TBL2, FKBP6, FZD9, DNAJC30, MLXIPL, GTF2I, ELN, BCL7B, CLDN3

Column: 41598_2021_87632_MOESM1_ESM.docx-3-CNV_genes_1
Caption: chromosomal region of 7q11.23 encompassing ~ 1.4 Mb (chromosome 7: 72.4–73.4 Mb) (Supplementary Table **S1**)  Supplementary Information
Genes (19): RFC2, STX1A, LAT2, GTF2I, CLDN4, TBL2, BUD23, BCL7B, CLDN3, ABHD11, BAZ1B, CLIP2, EIF4H, GTF2IRD1, LIMK1, VPS37D, DNAJC30, FZD9, ELN

Column: 41598_2021_87632_MOESM1_ESM.docx-6-CNV_genes_1
Caption: chromosomal region of 7q11.23 encompassing ~ 1.4 Mb (chromosome 7: 72.4–73.4 Mb) (Supplementary Table **S1**)  Supplementary Information
Genes (17): BUD23, GTF2I, BAZ1B, GTF2IRD1, CLDN3, STX1A, FZD9, LIMK1, ELN, TBL2, CLDN4, ABHD11, RFC2, CLIP2, BCL7B, EIF4H, DNAJC30

Column: 41598_2021_87632_MOESM1_ESM.docx-9-Gene_symbol
Caption: chromosomal region of 7q11.23 encompassing ~ 1.4 Mb (chromosome 7: 72.4–73.4 Mb) (Supplementary Table **S1**)  Supplementary Information
Genes (8): EIF4H, ELN, TBL2, GTF2IRD1, RFC2, BAZ1B, GTF2I, BCL7B

Column: 41598_2021_87632_MOESM1_ESM.docx-10-Gene_symbol; 41598_2021_87632_MOESM1_ESM.docx-13-Gene_symbol
Caption: chromosomal region of 7q11.23 encompassing ~ 1.4 Mb (chromosome 7: 72.4–73.4 Mb) (Supplementary Table **S1**)  Supplementary Information
Genes (7): RFC2, EIF4H, GTF2I, TBL2, BCL7B, GTF2IRD1, BAZ1B

Column: 41598_2021_87632_MOESM1_ESM.docx-11-Gene_symbol
Caption: chromosomal region of 7q11.23 encompassing ~ 1.4 Mb (chromosome 7: 72.4–73.4 Mb) (Supplementary Table **S1**)  Supplementary Information
Genes (5): GTF2I, BAZ1B, GTF2IRD1, EIF4H, RFC2

Column: 41598_2021_87632_MOESM1_ESM.docx-12-Gene_symbol; 41598_2021_87632_MOESM1_ESM.docx-15-Gene_symbol
Caption: chromosomal region of 7q11.23 encompassing ~ 1.4 Mb (chromosome 7: 72.4–73.4 Mb) (Supplementary Table **S1**)  Supplementary Information
Genes (6): TBL2, BAZ1B, RFC2, GTF2I, GTF2IRD1, EIF4H

Column: 41598_2021_87632_MOESM1_ESM.docx-14-Gene_symbol
Caption: chromosomal region of 7q11.23 encompassing ~ 1.4 Mb (chromosome 7: 72.4–73.4 Mb) (Supplementary Table **S1**)  Supplementary Information
Genes (6): EIF4H, BUD23, GTF2IRD1, GTF2I, TBL2, BAZ1B

Column: 41598_2021_87632_MOESM1_ESM.docx-16-Gene_symbol; 41598_2021_87632_MOESM1_ESM.docx-19-Gene_symbol
Caption: chromosomal region of 7q11.23 encompassing ~ 1.4 Mb (chromosome 7: 72.4–73.4 Mb) (Supplementary Table **S1**)  Supplementary Information
Genes (5): RFC2, BUD23, BAZ1B, GTF2I, TBL2

Column: 41598_2021_87632_MOESM1_ESM.docx-17-Gene_symbol
Caption: chromosomal region of 7q11.23 encompassing ~ 1.4 Mb (chromosome 7: 72.4–73.4 Mb) (Supplementary Table **S1**)  Supplementary Information
Genes (7): BUD23, BAZ1B, GTF2IRD1, GTF2I, EIF4H, RFC2, TBL2

Column: 41598_2021_87632_MOESM1_ESM.docx-18-Gene_symbol
Caption: chromosomal region of 7q11.23 encompassing ~ 1.4 Mb (chromosome 7: 72.4–73.4 Mb) (Supplementary Table **S1**)  Supplementary Information
Genes (5): BAZ1B, RFC2, EIF4H, TBL2, GTF2I

Column: 41598_2021_87632_MOESM1_ESM.docx-20-Gene_symbol
Caption: chromosomal region of 7q11.23 encompassing ~ 1.4 Mb (chromosome 7: 72.4–73.4 Mb) (Supplementary Table **S1**)  Supplementary Information
Genes (6): GTF2I, TBL2, BAZ1B, EIF4H, BUD23, RFC2

Column: 41598_2021_87632_MOESM1_ESM.docx-22-Gene_symbol
Caption: chromosomal region of 7q11.23 encompassing ~ 1.4 Mb (chromosome 7: 72.4–73.4 Mb) (Supplementary Table **S1**)  Supplementary Information
Genes (9): LIMK1, EIF4H, ABHD11, MLXIPL, RFC2, GTF2I, DNAJC30, METTL27, TBL2

Column: 41598_2021_87632_MOESM1_ESM.docx-23-Gene_symbol
Caption: chromosomal region of 7q11.23 encompassing ~ 1.4 Mb (chromosome 7: 72.4–73.4 Mb) (Supplementary Table **S1**)  Supplementary Information
Genes (9): ZMYM3, RPA3, HDAC3, RPA1, CUL3, RPA2, BRCA1, TRIM25, HNRNPL

Column: 41598_2021_87632_MOESM1_ESM.docx-24-Gene_symbol
Caption: chromosomal region of 7q11.23 encompassing ~ 1.4 Mb (chromosome 7: 72.4–73.4 Mb) (Supplementary Table **S1**)  Supplementary Information
Genes (8): HNRNPL, RPA1, ZMYM3, HDAC3, BRCA1, RPA3, CUL3, RPA2

Column: 41598_2021_87632_MOESM1_ESM.docx-25-Gene_symbol
Caption: chromosomal region of 7q11.23 encompassing ~ 1.4 Mb (chromosome 7: 72.4–73.4 Mb) (Supplementary Table **S1**)  Supplementary Information
Genes (9): PRKDC, HNRNPL, HDAC3, BRCA1, RPA1, ZMYM3, RPA2, CUL3, ZMYM2
